Paper: PMC4994082
Gene lists read by software from the paper's tables and supplementary files (Rummagene). Names were converted to human gene symbols, whatever the organism studied; row order is not kept.

Column: peerj-04-2330-s001.docx-3-Unnamed_0
Caption: microsatellite loci developed by Wang, Zhang & Matz (2009) were selected for this study (**Table S1**)  Tables of genotypic results  Click here for additional data file
Genes (7): FAU RPS17 RPS20 RPS24 RPS27 RPS28 RPS29
